Paper: PMC11811132 (part 5 of 6)
Source: Rummagene, which extracts columns of genes from supplementary tables. Genes are given as human symbols even where the study used another organism, and not in the table's order.

Column: 41598_2025_89334_MOESM7_ESM.xlsx-Human_Gene_Module_-_SFARI-gene-symbol
Genes (1191): ABAT ABCA10 ABCA13 ABCA2 ABCA7 ABCE1 ABL2 ACAP2 ACE ACHE ACTB ACTL6B ACTN4 ACY1 ADA ADCY3 ADCY5 ADGRL1 ADK ADNP ADORA2A ADORA3 ADRB2 ADSL ADSS2 AFF2 AGAP1 AGAP2 AGAP5 AGBL4 AGMO AGTR2 AHDC1 AHI1 AHNAK AKAP9 ALDH1A3 ALDH1L1 ALDH5A1 ALG6 AMPD1 AMT ANK2 ANK3 ANKRD11 ANKRD17 ANKS1B ANP32A ANXA1 AP1S2 AP2M1 AP2S1 APBA2 APBB1 APH1A AR ARF3 ARHGAP11B ARHGAP32 ARHGAP5 ARHGEF10 ARHGEF2 ARHGEF9 ARID1A ARID1B ARID2 ARNT2 ARX ASAP2 ASB14 ASH1L ASMT ASPM ASTN2 ASXL3 ATP10A ATP1A1 ATP1A3 ATP2B1 ATP2B2 ATP6V0A2 ATRX AUTS2 AVPR1A AVPR1B AZGP1 BACE1 BAIAP2L1 BAZ2B BBS4 BCAS1 BCKDK BCL11A BCL11B BCORL1 BICDL1 BICRA BIRC6 BRAF BRCA2 BRD4 BRINP3 BRSK2 BRWD3 BST1 BTAF1 BTRC C12orf57 C15orf62 C4B CA6 CACNA1A CACNA1B CACNA1C CACNA1D CACNA1E CACNA1F CACNA1G CACNA1H CACNA1I CACNA2D1 CACNA2D3 CACNB1 CACNB2 CACNG2 CADM1 CADM2 CADPS CADPS2 CAMK2A CAMK2B CAMK2D CAMK4 CAMTA2 CAPN12 CAPRIN1 CARD11 CASK CASKIN1 CASZ1 CAT CBX1 CC2D1A CCDC88C CCDC91 CCIN CCNG1 CCNK CCSER1 CCT4 CD276 CD38 CD99L2 CDC42BPB CDH10 CDH11 CDH13 CDH2 CDH22 CDH8 CDH9 CDK13 CDK16 CDK19 CDK5RAP2 CDK8 CDKL5 CDON CECR2 CELF2 CELF4 CELF6 CEP135 CEP290 CEP41 CERT1 CGNL1 CHAMP1 CHD1 CHD2 CHD3 CHD7 CHD8 CHD9 CHKB CHM CHMP1A CHRM3 CHRNA7 CHRNB3 CHST2 CIB2 CIC CLASP1 CLCN4 CLIP2 CLN8 CLTCL1 CMIP CMPK2 CNGB3 CNKSR2 CNOT1 CNOT3 CNR1 CNTN3 CNTN4 CNTN5 CNTN6 CNTNAP2 CNTNAP3 CNTNAP4 CNTNAP5 COL28A1 CORO1A CPEB4 CPSF7 CPT2 CPZ CREBBP CSDE1 CSMD1 CSMD2 CSMD3 CSNK1E CSNK1G1 CSNK2A1 CSNK2B CTCF CTNNA2 CTNNA3 CTNNB1 CTNND1 CTNND2 CTR9 CTTNBP2 CUL3 CUL4B CUL7 CUX1 CUX2 CX3CR1 CYFIP1 CYLC2 CYP11B1 CYP27A1 DAGLA DAPP1 DCC DDC DDHD2 DDX23 DDX3X DDX53 DEAF1 DENR DEPDC5 DGKI DHCR7 DHX30 DHX9 DIP2A DIP2C DIPK2A DISC1 DIXDC1 DLG1 DLG2 DLG4 DLGAP1 DLGAP2 DLGAP3 DLL1 DLX2 DLX3 DLX6 DMD DMPK DMWD DMXL2 DNAH10 DNAH17 DNAH3 DNER DNM1 DNMT3A DOCK1 DOCK4 DOCK8 DOLK DPP10 DPP3 DPP4 DPP6 DPYD DPYSL2 DPYSL3 DRD1 DRD2 DRD3 DSCAM DST DUSP15 DVL3 DYDC1 DYDC2 DYNC1H1 DYRK1A EBF3 ECPAS EEF1A2 EFR3A EGR3 EHMT1 EIF3F EIF3G EIF4E EIF4G1 EIF5A ELAVL2 ELAVL3 ELOVL2 ELP2 ELP4 EMSY EN2 ENPP1 EP300 EP400 EPC2 EPHA1 EPHB1 EPHB2 EPPK1 ERBIN ERG ERMN ESR2 ESRRB ETFB EXOC3 EXOC5 EXOC6 EXOC6B EXT1 FABP4 FABP5 FAM47A FAN1 FAT1 FBN1 FBRSL1 FBXL13 FBXO11 FBXO33 FBXO40 FCRL6 FEZF2 FGA FGF13 FGF14 FGFR1 FHIT FLNA FMR1 FOXG1 FOXP1 FOXP2 FRG1 FRK FRMD5 FRMPD4 FRYL FXN G3BP2 GABBR2 GABRA3 GABRA4 GABRB2 GABRB3 GABRG2 GABRG3 GALNT10 GALNT13 GALNT14 GALNT2 GALNT8 GAS2 GATM GBE1 GDA GFAP GGNBP2 GIGYF1 GIGYF2 GLI3 GLIS1 GLO1 GLRA2 GNAI1 GNAS GNB1L GNB2 GPC4 GPC5 GPC6 GPD2 GPHN GPR37 GPR85 GPX1 GRB10 GRIA1 GRIA2 GRIA3 GRID1 GRID2 GRID2IP GRIK2 GRIK3 GRIK4 GRIK5 GRIN1 GRIN2A GRIN2B GRIP1 GRK4 GRM5 GRM7 GSTM1 GTF2I GUCY1A2 H1-4 H2BC11 H3-3B H4C11 H4C3 H4C5 HACE1 HCFC1 HCN1 HDAC4 HDAC8 HDLBP HECTD4 HECW2 HEPACAM HERC1 HERC2 HIVEP2 HIVEP3 HLA-A HLA-B HLA-DPB1 HLA-DRB1 HLA-G HMGN1 HNRNPD HNRNPF HNRNPH2 HNRNPK HNRNPR HNRNPU HNRNPUL2 HOMER1 HOXA1 HRAS HS3ST5 HSD11B1 HTR1B HTR3A HTR3C HUWE1 HYDIN ICA1 IGF1 IKZF1 IL1R2 IL1RAPL1 IL1RAPL2 ILF2 IMMP2L INPP1 INTS1 INTS6 IQGAP3 IQSEC2 IRF2BPL IRX5 ITGA8 ITGB3 ITPR1 ITSN1 JARID2 JMJD1C KANK1 KANSL1 KAT2B KAT6A KAT6B KATNAL1 KATNAL2 KCNA2 KCNA3 KCNB1 KCNC1 KCNC2 KCND2 KCND3 KCNH1 KCNH5 KCNJ10 KCNJ15 KCNK7 KCNMA1 KCNN2 KCNQ2 KCNQ3 KCNS3 KCTD13 KDM1B KDM2A KDM2B KDM3A KDM3B KDM4B KDM4C KDM5A KDM5B KDM5C KDM6A KDM6B KHDRBS2 KIAA0232 KIAA1586 KIF13B KIF14 KIF1A KIF5C KIRREL3 KIZ KLF16 KLF7 KLHL20 KMT2A KMT2B KMT2C KMT2E KMT5B KNG1 KPTN KRR1 KRT26 LAMA1 LAMB1 LAS1L LDB1 LDLR LEMD3 LEO1 LEP LHX2 LILRB2 LIN7B LMTK3 LMX1B LNPK LRBA LRFN2 LRFN5 LRP1 LRP2 LRRC1 LRRC4 LRRC4C LZTR1 LZTS2 MACF1 MACROD2 MAGEC3 MAGEL2 MAOA MAOB MAP1A MAP1B MAP4K1 MAP4K4 MAPK3 MAPK8IP1 MAPT MARK1 MARK2 MAST3 MBD1 MBD3 MBD4 MBD5 MBD6 MBOAT7 MCM4 MCM6 MCPH1 MDGA2 MECP2 MED12L MED13 MED13L MED23 MEF2C MEGF10 MEGF11 MEIS2 MEMO1 MET METTL26 MFRP MIB1 MINK1 MKX MLANA MNT MRTFB MSANTD2 MSL2 MSL3 MSR1 MSRA MSX2 MTF1 MTHFR MTOR MTSS2 MUC12 MUC4 MYCBP2 MYH10 MYH4 MYH9 MYLK MYO16 MYO1E MYO5A MYO5C MYO9B MYOCD MYT1L NAA10 NAA15 NAALADL2 NACC1 NASP NAV2 NAV3 NBEA NCAPH2 NCKAP1 NCKAP5 NCOA1 NCOR1 NDUFA5 NEDD4 NEGR1 NEO1 NEXMIF NF1 NFE2L3 NFIA NFIB NFIX NINL NIPA1 NIPA2 NIPBL NKX2-2 NLGN1 NLGN2 NLGN3 NLGN4X NLGN4Y NOTCH1 NOVA2 NPAS2 NPFFR2 NPTN NR1D1 NR2F1 NR3C2 NR4A2 NRCAM NRP2 NRXN1 NRXN2 NRXN3 NSD1 NSD2 NSMCE3 NTNG1 NTNG2 NTRK1 NTRK2 NTRK3 NUAK1 NUDCD2 NUP133 NUP155 NXF1 NXPH1 OCRL OFD1 OPHN1 OR1C1 OR2M4 OR2T10 OR52M1 OTUD7A OTX1 OXT OXTR P2RX5 P4HA2 PABPC1 PACS1 PACS2 PAFAH1B2 PAH PAK1 PAK2 PAPOLG PARD3B PATJ PAX5 PAX6 PBX1 PC PCCA PCCB PCDH10 PCDH11X PCDH15 PCDH19 PCDH9 PCDHA1 PCDHA10 PCDHA11 PCDHA12 PCDHA13 PCDHA2 PCDHA3 PCDHA4 PCDHA5 PCDHA6 PCDHA7 PCDHA8 PCDHA9 PCDHAC1 PCDHAC2 PCLO PCM1 PDCD1 PDE1C PDE3B PDHA1 PDK2 PDZD8 PEBP4 PER1 PER2 PEX7 PHB1 PHF12 PHF14 PHF2 PHF21A PHF3 PHF7 PHF8 PHIP PHLPP1 PHRF1 PIK3CA PIK3CG PIK3R2 PITX1 PJA1 PLAA PLAUR PLCB1 PLCD4 PLEKHA8 PLN PLPPR4 PLXNA3 PLXNA4 PLXNB1 PNPLA7 POGZ POLA2 POLR2A POLR3A POMGNT1 POMT1 PON1 POT1 POU3F3 PPFIA1 PPFIA3 PPM1D PPP1R1B PPP1R9B PPP2CA PPP2R1B PPP2R5D PPP3CA PPP5C PREX1 PRICKLE1 PRICKLE2 PRKAR1B PRKCA PRKCB PRKD1 PRKD2 PRKDC PRKN PRODH PRPF19 PRPF39 PRPF8 PRR12 PRR14L PRUNE2 PSD3 PSMC5 PSMD11 PSMD12 PSMD6 PTBP2 PTCHD1 PTDSS1 PTEN PTGS2 PTK7 PTPN11 PTPN4 PTPRB PTPRC PTPRD PTPRT PXDN PYHIN1 QRICH1 RAB11FIP4 RAB11FIP5 RAB2A RAB39B RAB43 RAC1 RAD21 RAD21L1 RAI1 RALA RALGAPB RANBP17 RAP1A RAPGEF4 RASSF5 RBBP5 RBFOX1 RBM27 REEP3 RELN RERE RFX3 RFX4 RFX7 RGS7 RHEB RHOXF1 RIMS1 RIMS2 RIMS3 RIT2 RLIM RNF135 RNF25 RNF38 ROBO2 RORA RORB RPH3A RPL10 RPS6KA2 RPS6KA3 RSRC1 RUNX1T1 SACS SAE1 SAMD11 SASH1 SATB1 SATB2 SBF1 SCAF1 SCAF4 SCFD2 SCGN SCN1A SCN2A SCN3A SCN4A SCN8A SCN9A SCP2 SDC2 SEMA5A SENP1 SENP6 SERPINE1 SET SETBP1 SETD1A SETD1B SETD2 SETD5 SETDB1 SETDB2 SEZ6L2 SF3B1 SGSH SGSM3 SH3RF1 SH3RF3 SHANK1 SHANK2 SHANK3 SHOX SIK1 SIN3A SIN3B SKI SLC12A5 SLC1A1 SLC1A2 SLC22A15 SLC22A9 SLC23A1 SLC24A2 SLC25A12 SLC25A27 SLC25A39 SLC27A4 SLC29A4 SLC35B1 SLC35G1 SLC38A10 SLC45A1 SLC4A10 SLC6A1 SLC6A3 SLC6A4 SLC6A8 SLC7A3 SLC7A5 SLC7A7 SLC9A1 SLC9A6 SLC9A9 SLCO1B3 SLFN5 SLITRK2 SLITRK5 SMAD4 SMAP2 SMARCA2 SMARCA4 SMARCC2 SMC1A SMC3 SMG6 SMURF1 SNAP25 SNCAIP SND1 SNTG2 SNX14 SNX5 SOD1 SON SORCS3 SOS2 SOX5 SOX6 SPARCL1 SPAST SPEN SPP2 SPRY2 SPTBN1 SRCAP SRGAP3 SRPRA SRRM2 SRSF1 SRSF11 SSR4 SSRP1 ST7 ST8SIA2 STAG1 STK39 STX1A STXBP1 STXBP5 STYK1 SUPT16H SYAP1 SYBU SYCE1 SYN1 SYN2 SYNCRIP SYNE1 SYNGAP1 SYNJ1 SYP SYT1 SYT17 TAF1 TAF1C TAF4 TAF6 TANC2 TAOK1 TAOK2 TBC1D23 TBC1D31 TBC1D5 TBCEL TBCK TBL1X TBL1XR1 TBR1 TBX1 TBX22 TCEAL1 TCF20 TCF4 TCF7L2 TDO2 TECTA TEK TERB2 TERF2 TET2 TET3 TFB2M TFE3 TGM1 THBS1 THRA TLE3 TLK2 TM4SF19 TM4SF20 TM9SF4 TMEM134 TMEM39B TMLHE TNPO3 TNRC6B TNRC6C TNS2 TOP2B TOP3B TPO TRAF7 TRAPPC2L TRAPPC6B TRAPPC9 TRIM23 TRIM32 TRIM33 TRIM8 TRIO TRIP12 TRPC4 TRPC5 TRPC6 TRPM1 TRPM3 TRPM6 TRPM7 TRRAP TSC1 TSC2 TSHZ1 TSHZ3 TSLIG3C TSPAN17 TSPAN4 TSPAN7 TSPOAP1 TSPYL2 TTI2 TTN TUBGCP5 U2AF2 UBAP2L UBE2H UBE3A UBE3C UBN2 UBR1 UBR3 UBR5 UIMC1 UNC13A UNC5D UNC79 UNC80 UPF2 UPF3B USH2A USP15 USP27X USP30 USP45 USP7 USP9X USP9Y VAMP2 VASH1 VCP VDR VEZF1 VIL1 VPS13B VPS54 VSIG4 VWA7 WAC WASF1 WDFY3 WDFY4 WDR26 WDR37 WDR5 WNK3 WNT1 WWOX WWP1 XPC XPO1 XRCC6 YEATS2 YTHDC2 YWHAE YWHAG YWHAZ YY1 ZBTB16 ZBTB18 ZBTB20 ZBTB21 ZBTB47 ZBTB7A ZC3H11A ZC3H4 ZFHX3 ZFX ZFYVE26 ZMIZ1 ZMYM2 ZMYM3 ZMYND11 ZMYND8 ZNF18 ZNF292 ZNF385B ZNF462 ZNF517 ZNF548 ZNF559 ZNF626 ZNF711 ZNF713 ZNF774 ZNF804A ZNF827 ZSWIM6 ZWILCH

Column: 41598_2025_89334_MOESM7_ESM.xlsx-Human_Gene_Module_-_SFARI-ensembl-id
Genes (1191): ABAT ABCA10 ABCA13 ABCA2 ABCA7 ABCE1 ABL2 ACAP2 ACE ACHE ACTB ACTL6B ACTN4 ACY1 ADCY3 ADCY5 ADGRL1 ADK ADNP ADORA2A ADORA3 ADRB2 ADSL ADSS2 AFF2 AGAP1 AGAP2 AGAP5 AGBL4 AGMO AGO1 AGO2 AGO3 AGO4 AGTR2 AHDC1 AHI1 AHNAK AKAP9 ALDH1A3 ALDH1L1 ALDH5A1 ALG6 AMPD1 AMT ANK2 ANK3 ANKRD11 ANKRD17 ANKS1B ANP32A ANXA1 AP1S2 AP2M1 AP2S1 APBA2 APBB1 APH1A ARF3 ARHGAP11B ARHGAP32 ARHGAP5 ARHGEF10 ARHGEF2 ARHGEF9 ARID1A ARID1B ARID2 ARNT2 ARX ASAP2 ASB14 ASH1L ASMT ASPM ASTN2 ASXL3 ATP10A ATP1A1 ATP1A3 ATP2B1 ATP2B2 ATP6V0A2 ATRX AUTS2 AVPR1A AVPR1B AZGP1 BACE1 BAIAP2L1 BAZ2B BBS4 BCAS1 BCKDK BCL11A BCL11B BCORL1 BICDL1 BICRA BIRC6 BRAF BRCA2 BRD4 BRINP3 BRSK2 BRWD3 BST1 BTAF1 BTRC C12orf57 C15orf62 C4B CA6 CACNA1A CACNA1B CACNA1C CACNA1D CACNA1E CACNA1F CACNA1G CACNA1H CACNA1I CACNA2D1 CACNA2D3 CACNB1 CACNB2 CACNG2 CADM1 CADM2 CADPS CADPS2 CAMK2A CAMK2B CAMK2D CAMK4 CAMTA2 CAPN12 CAPRIN1 CARD11 CASK CASKIN1 CASZ1 CAT CBX1 CC2D1A CCDC88C CCDC91 CCIN CCNG1 CCNK CCSER1 CCT4 CD276 CD38 CD99L2 CDC42BPB CDH10 CDH11 CDH13 CDH2 CDH22 CDH8 CDH9 CDK13 CDK16 CDK19 CDK5RAP2 CDK8 CDKL5 CDON CECR2 CELF2 CELF4 CELF6 CEP135 CEP290 CEP41 CERT1 CGNL1 CHAMP1 CHD1 CHD2 CHD3 CHD7 CHD8 CHD9 CHKB CHM CHMP1A CHRM3 CHRNA7 CHRNB3 CHST2 CIB2 CIC CLASP1 CLCN4 CLIP2 CLN8 CLTCL1 CMIP CMPK2 CNGB3 CNKSR2 CNOT1 CNOT3 CNR1 CNTN3 CNTN4 CNTN5 CNTN6 CNTNAP2 CNTNAP3 CNTNAP4 CNTNAP5 COL28A1 CORO1A CPEB4 CPSF7 CPT2 CPZ CREBBP CSDE1 CSMD1 CSMD2 CSMD3 CSNK1E CSNK1G1 CSNK2A1 CSNK2B CTCF CTNNA2 CTNNA3 CTNNB1 CTNND1 CTNND2 CTR9 CTTNBP2 CUL3 CUL4B CUL7 CUX1 CUX2 CX3CR1 CYFIP1 CYLC2 CYP11B1 CYP27A1 DAGLA DAPP1 DCC DDC DDHD2 DDX23 DDX3X DDX53 DEAF1 DENR DEPDC5 DGKI DHCR7 DHX30 DHX9 DIP2A DIP2C DIPK2A DISC1 DIXDC1 DLG1 DLG2 DLG4 DLGAP1 DLGAP2 DLGAP3 DLL1 DLX2 DLX3 DLX6 DMD DMPK DMWD DMXL2 DNAH10 DNAH17 DNAH3 DNER DNM1 DNMT3A DOCK1 DOCK4 DOCK8 DOLK DPP10 DPP3 DPP4 DPP6 DPYD DPYSL2 DPYSL3 DRD1 DRD2 DRD3 DSCAM DST DUSP15 DVL3 DYDC1 DYDC2 DYNC1H1 DYRK1A EBF3 ECPAS EEF1A2 EFR3A EGR3 EHMT1 EIF3F EIF3G EIF4E EIF4G1 EIF5A ELAVL2 ELAVL3 ELOVL2 ELP2 ELP4 EMSY EN2 ENPP1 EP300 EP400 EPC2 EPHA1 EPHB1 EPHB2 EPPK1 ERBIN ERG ERMN ESR2 ESRRB ETFB EXOC3 EXOC5 EXOC6 EXOC6B EXT1 FABP4 FABP5 FAM47A FAN1 FAT1 FBN1 FBRSL1 FBXL13 FBXO11 FBXO33 FBXO40 FCRL6 FEZF2 FGA FGF13 FGF14 FGFR1 FHIT FLNA FMR1 FOXG1 FOXP1 FOXP2 FRG1 FRK FRMD5 FRMPD4 FRYL FXN G3BP2 GABBR2 GABRA3 GABRA4 GABRB2 GABRB3 GABRG2 GABRG3 GALNT10 GALNT14 GALNT2 GALNT8 GAS2 GATM GBE1 GDA GFAP GGNBP2 GIGYF1 GIGYF2 GLI3 GLIS1 GLO1 GLRA2 GNAI1 GNAS GNB1L GNB2 GPC4 GPC5 GPC6 GPD2 GPHN GPR37 GPR85 GPX1 GRB10 GRIA1 GRIA2 GRIA3 GRID1 GRID2 GRID2IP GRIK2 GRIK3 GRIK4 GRIK5 GRIN1 GRIN2A GRIN2B GRIP1 GRK4 GRM5 GRM7 GSTM1 GTF2I GUCY1A2 H1-4 H2BC11 H3-3B H4C11 H4C3 H4C5 HACE1 HCFC1 HCN1 HDAC4 HDAC8 HDLBP HECTD4 HECW2 HEPACAM HERC1 HERC2 HIVEP2 HIVEP3 HLA-A HLA-B HLA-DPB1 HLA-DRB1 HLA-G HMGN1 HNRNPD HNRNPF HNRNPH2 HNRNPK HNRNPR HNRNPU HNRNPUL2 HOMER1 HOXA1 HRAS HS3ST5 HSD11B1 HTR1B HTR3A HTR3C HUWE1 HYDIN ICA1 IGF1 IKZF1 IL1R2 IL1RAPL1 IL1RAPL2 ILF2 IMMP2L INPP1 INTS1 INTS6 IQGAP3 IQSEC2 IRF2BPL IRX5 ITGA8 ITGB3 ITPR1 ITSN1 JARID2 JMJD1C KANK1 KANSL1 KAT2B KAT6A KAT6B KATNAL1 KATNAL2 KCNA2 KCNA3 KCNB1 KCNC1 KCNC2 KCND2 KCND3 KCNH1 KCNH5 KCNJ10 KCNJ15 KCNK7 KCNMA1 KCNN2 KCNQ2 KCNQ3 KCNS3 KCTD13 KDM1B KDM2A KDM2B KDM3A KDM3B KDM4B KDM4C KDM5A KDM5B KDM5C KDM6A KDM6B KHDRBS2 KIAA0232 KIAA1586 KIF13B KIF14 KIF1A KIF5C KIRREL3 KIZ KLF16 KLF7 KLHL20 KMT2A KMT2B KMT2C KMT2E KMT5B KNG1 KPTN KRR1 KRT26 LAMA1 LAMB1 LAS1L LDB1 LDLR LEMD3 LEO1 LEP LHX2 LILRB2 LIN7B LMTK3 LMX1B LNPK LRBA LRFN2 LRFN5 LRP1 LRP2 LRRC1 LRRC4 LRRC4C LZTR1 LZTS2 MACF1 MACROD2 MAGEC3 MAGEL2 MAOA MAOB MAP1A MAP1B MAP4K1 MAP4K4 MAPK3 MAPK8IP1 MAPT MARK1 MARK2 MAST3 MBD1 MBD3 MBD4 MBD5 MBD6 MBOAT7 MCM4 MCM6 MCPH1 MDGA2 MECP2 MED12L MED13 MED13L MED23 MEF2C MEGF10 MEGF11 MEIS2 MEMO1 METTL26 MFRP MIB1 MINK1 MKX MLANA MNT MRTFB MSANTD2 MSL2 MSL3 MSR1 MSRA MSX2 MTF1 MTHFR MTOR MTSS2 MUC12 MUC4 MYCBP2 MYH10 MYH4 MYH9 MYLK MYO16 MYO1E MYO5A MYO5C MYO9B MYOCD MYT1L NAA10 NAA15 NAALADL2 NACC1 NASP NAV2 NAV3 NBEA NCAPH2 NCKAP1 NCKAP5 NCOA1 NCOR1 NDUFA5 NEDD4 NEGR1 NEO1 NEXMIF NF1 NFE2L3 NFIA NFIB NFIX NINL NIPA1 NIPA2 NIPBL NKX2-2 NLGN1 NLGN2 NLGN3 NLGN4X NLGN4Y NOTCH1 NOVA2 NPAS2 NPFFR2 NPTN NR1D1 NR2F1 NR3C2 NR4A2 NRCAM NRP2 NRXN1 NRXN2 NRXN3 NSD1 NSD2 NSMCE3 NTNG1 NTNG2 NTRK1 NTRK2 NTRK3 NUAK1 NUDCD2 NUP133 NUP155 NXF1 NXPH1 OCRL OFD1 OPHN1 OR1C1 OR2M4 OR2T10 OR52M1 OTUD7A OTX1 OXT OXTR P2RX5 P4HA2 PABPC1 PACS1 PACS2 PAFAH1B2 PAH PAK1 PAK2 PAPOLG PARD3B PATJ PAX5 PAX6 PBX1 PC PCCA PCCB PCDH10 PCDH11X PCDH15 PCDH19 PCDH9 PCDHA1 PCDHA10 PCDHA11 PCDHA12 PCDHA13 PCDHA2 PCDHA3 PCDHA4 PCDHA5 PCDHA6 PCDHA7 PCDHA8 PCDHA9 PCDHAC1 PCDHAC2 PCLO PCM1 PDCD1 PDE1C PDE3B PDHA1 PDK2 PDZD8 PEBP4 PER1 PER2 PEX7 PHB1 PHF12 PHF14 PHF2 PHF21A PHF3 PHF7 PHF8 PHIP PHLPP1 PHRF1 PIK3CA PIK3CG PIK3R2 PITX1 PJA1 PLAA PLAUR PLCB1 PLCD4 PLEKHA8 PLN PLPPR4 PLXNA3 PLXNA4 PLXNB1 PNPLA7 POGZ POLA2 POLR2A POLR3A POMGNT1 POMT1 PON1 POT1 POU3F3 PPFIA1 PPFIA3 PPM1D PPP1R1B PPP1R9B PPP2CA PPP2R1B PPP2R5D PPP3CA PPP5C PREX1 PRICKLE1 PRICKLE2 PRKAR1B PRKCA PRKCB PRKD1 PRKD2 PRKDC PRKN PRODH PRPF19 PRPF39 PRPF8 PRR12 PRR14L PRUNE2 PSD3 PSMC5 PSMD11 PSMD12 PSMD6 PTBP2 PTCHD1 PTDSS1 PTEN PTGS2 PTK7 PTPN11 PTPN4 PTPRB PTPRC PTPRD PTPRT PXDN PYHIN1 QRICH1 RAB11FIP4 RAB11FIP5 RAB2A RAB39B RAB43 RAC1 RAD21 RAD21L1 RAI1 RALA RALGAPB RANBP17 RAP1A RAPGEF4 RASSF5 RBBP5 RBFOX1 RBM27 REEP3 RELN RERE RFX3 RFX4 RFX7 RGS7 RHEB RHOXF1 RIMS1 RIMS2 RIMS3 RIT2 RLIM RNF135 RNF25 RNF38 ROBO2 RORA RORB RPH3A RPL10 RPS6KA2 RPS6KA3 RSRC1 RUNX1T1 SACS SAE1 SAMD11 SASH1 SATB1 SATB2 SBF1 SCAF1 SCAF4 SCFD2 SCGN SCN1A SCN2A SCN3A SCN4A SCN8A SCN9A SCP2 SDC2 SEMA5A SENP1 SENP6 SERPINE1 SET SETBP1 SETD1A SETD1B SETD2 SETD5 SETDB1 SETDB2 SEZ6L2 SF3B1 SGSH SGSM3 SH3RF1 SH3RF3 SHANK1 SHANK2 SHANK3 SHOX SIK1 SIN3A SIN3B SKI SLC12A5 SLC1A1 SLC1A2 SLC22A15 SLC22A9 SLC23A1 SLC24A2 SLC25A12 SLC25A27 SLC25A39 SLC27A4 SLC29A4 SLC35B1 SLC35G1 SLC38A10 SLC45A1 SLC4A10 SLC6A1 SLC6A3 SLC6A4 SLC6A8 SLC7A3 SLC7A5 SLC7A7 SLC9A1 SLC9A6 SLC9A9 SLCO1B3 SLFN5 SLITRK2 SLITRK5 SMAD4 SMAP2 SMARCA2 SMARCA4 SMARCC2 SMC1A SMC3 SMG6 SMURF1 SNAP25 SNCAIP SND1 SNTG2 SNX14 SNX5 SOD1 SON SORCS3 SOS2 SOX5 SOX6 SPARCL1 SPAST SPEN SPP2 SPRY2 SPTBN1 SRCAP SRGAP3 SRPRA SRRM2 SRSF1 SRSF11 SSR4 SSRP1 ST7 ST8SIA2 STAG1 STK39 STX1A STXBP1 STXBP5 STYK1 SUPT16H SYAP1 SYBU SYCE1 SYN1 SYN2 SYNCRIP SYNE1 SYNGAP1 SYNJ1 SYP SYT1 SYT17 TAF1 TAF1C TAF4 TAF6 TANC2 TAOK1 TAOK2 TBC1D23 TBC1D31 TBC1D5 TBCEL TBCK TBL1X TBL1XR1 TBR1 TBX1 TBX22 TCEAL1 TCF20 TCF4 TCF7L2 TDO2 TECTA TEK TERB2 TERF2 TET2 TET3 TFB2M TFE3 TGM1 THBS1 THRA TLE3 TLK2 TM4SF19 TM4SF20 TM9SF4 TMEM134 TMEM39B TMLHE TNPO3 TNRC6B TNRC6C TNS2 TOP2B TOP3B TPO TRAF7 TRAPPC2L TRAPPC6B TRAPPC9 TRIM23 TRIM32 TRIM33 TRIM8 TRIO TRIP12 TRPC4 TRPC5 TRPC6 TRPM1 TRPM3 TRPM6 TRPM7 TRRAP TSC1 TSC2 TSHZ1 TSHZ3 TSLIG3C TSPAN17 TSPAN4 TSPAN7 TSPOAP1 TSPYL2 TTI2 TTN TUBGCP5 U2AF2 UBAP2L UBE2H UBE3A UBE3C UBN2 UBR1 UBR3 UBR5 UIMC1 UNC13A UNC5D UNC79 UNC80 UPF2 UPF3B USH2A USP15 USP27X USP30 USP45 USP7 USP9X USP9Y VAMP2 VASH1 VCP VDR VEZF1 VIL1 VPS13B VPS54 VSIG4 VWA7 WAC WASF1 WDFY3 WDFY4 WDR26 WDR37 WDR5 WNK3 WNT1 WWOX WWP1 XPC XPO1 XRCC6 YEATS2 YTHDC2 YWHAE YWHAG YWHAZ YY1 ZBTB16 ZBTB18 ZBTB20 ZBTB21 ZBTB47 ZBTB7A ZC3H11A ZC3H4 ZFHX3 ZFX ZFYVE26 ZMIZ1 ZMYM2 ZMYM3 ZMYND11 ZMYND8 ZNF18 ZNF292 ZNF385B ZNF462 ZNF517 ZNF548 ZNF559 ZNF626 ZNF711 ZNF713 ZNF774 ZNF804A ZNF827 ZSWIM6 ZWILCH

Column: 41598_2025_89334_MOESM7_ESM.xlsx-OMIM-hypoventilation-Approved_Symbol
Genes (61): ABAT ACTA1 ADPRS ASCL1 BDNF CLCN6 CNTNAP1 COL12A1 COL6A1 CRLS1 DCTN1 DMD DMPK DNAJB4 DPYD EDN3 EIF4A2 FKRP GAA GDNF HOXA1 IGHMBP2 LBX1 MAPT MB MECP2 MEGF10 MOGS MYH7 MYMK MYO1H NDUFAF2 NDUFS6 NEB NME3 P4HTM PBX3 PHOX2B PIEZO2 POMK PRDM13 PRUNE1 PURA RET RMND1 SCN5A SELENON SETD2 SLC52A2 SLC52A3 SLC5A7 SNCA SURF1 TECPR2 TLX3 TPM2 TPM3 TTN TTR VMA21 YIF1B

Column: 41598_2025_89334_MOESM7_ESM.xlsx-OMIM-hyperventilation-Approved_Symbol
Genes (27): ANKRD11 ARL13B ASAH1 CDKL5 CNTNAP2 CPLANE1 EIF2B5 FBP1 GABBR2 GJB1 HLCS KCND3 MAGEL2 MECP2 MEF2C NDUFAF2 NRXN1 OR51E2 P4HTM PCDH19 PDHA1 PFKM POLG SCN2A TCF4 TLK2 ZBTB20

Column: 41598_2025_89334_MOESM7_ESM.xlsx-OMIM-neurodevelopm__disord-Approved_Symbol
Genes (549): ABCC9 ABHD16A ACBD6 ACTL6A ACTL6B ADARB1 ADAT3 ADCY5 ADCYAP1R1 ADD3 ADGRL1 ADNP AFG2A AFG2B AGMO AGO1 AGO2 AGTPBP1 AIMP2 ALG13 ALKBH8 AP1G1 AP2M1 AP4E1 AP4M1 AP4S1 APC2 APOL2 APOL4 ARFGEF1 ARHGEF2 ARID1B ARPC4 ARV1 ASH1L ASXL2 ATAD3A ATG7 ATN1 ATP2B1 ATP6V0A1 ATP6V0C ATP9A B3GALNT2 BAP1 BAZ2B BCAS3 BCKDK BCL11B BCORL1 BICRA BLTP1 BORCS5 BPTF BRAT1 BRF1 BRINP1 BRINP2 BRINP3 BRPF1 BUB1 C18orf32 CACNA1B CACNA1C CACNA1E CACNA1G CACNA1I CACNB4 CAMK2A CAMK2B CAMK4 CAMSAP1 CAMTA1 CAPRIN1 CASP2 CASR CCDC174 CCNK CD38 CDC40 CDC42BPB CDH2 CDK19 CDK5 CDK8 CDKL5 CEP104 CERT1 CHAMP1 CHD1 CHD3 CHD4 CHD5 CHI3L1 CHKA CHMP1A CIC CLCN2 CLCN3 CLEC16A CNOT1 CNOT2 CNOT3 CNTN2 CNTNAP2 COMT COPB1 COQ4 CPSF3 CSNK2A1 CTBP1 CTCF CTNNB1 CUL3 CUX2 DAOA DDB1 DEAF1 DHDDS DHPS DHX30 DHX37 DHX9 DIAPH1 DISP1 DLL1 DMXL2 DNAAF4 DOCK3 DOCK7 DOHH DPF2 DPH1 DPH5 DPYSL5 DRD3 DRG1 DTYMK DYNC1H1 DYNC1I2 EBF3 EIF3F EIF4A2 ELOVL4 ELP4 EMC10 ENTPD1 EPB41L1 ESAM EXOC2 EXOC7 EXOC8 EXT2 FAM177A1 FAM50A FARSB FBXO11 FBXW7 FDFT1 FEM1C FERRY3 FGFR1 FLT4 FMR1 FOSL2 FOXG1 FOXP1 FOXR1 FRA10AC1 FRMD5 FZR1 GABBR1 GABBR2 GABRA4 GABRB3 GAD1 GATAD2B GDF1 GEMIN4 GEMIN5 GFER GFM2 GLI3 GLRA2 GLUD2 GNAI1 GNAO1 GNB1 GNB2 GNB5 GPHN GPR88 GPT2 GRIA1 GRIA2 GRIA3 GRIA4 GRIK2 GRIN1 GRIN2B GRM7 GSX2 GTF2I GTPBP1 GTPBP2 H3-3A H3-3B H4C11 H4C3 H4C4 H4C5 H4C6 HACE1 HDAC4 HECTD4 HECW2 HERC1 HERC2 HK1 HNRNPC HNRNPH1 HNRNPH2 HNRNPK HNRNPR HNRNPU HPDL HS2ST1 HS6ST2 HSPE1 HTR2A HTT HUWE1 IER3IP1 IFIH1 IFT74 IL17A IL6 INTS1 INTS11 INTS8 IRF2BPL JARID2 JMJD1C KANK1 KAT5 KAT6A KAT8 KATNB1 KCNN2 KCTD13 KDM4B KDM5A KDM6B KIAA0586 KIF21B KIRREL3 KMT2C KMT2E KMT5B LGI3 LNPK LRPPRC MAB21L1 MADD MAGEL2 MAN2C1 MANF MAP4K4 MAPK1 MAPK8IP3 MAPKAPK5 MARS1 MAST1 MBD5 MDH2 MECP2 MED12L MED13 MED13L MED25 MED27 MEF2C MFSD2A MICU2 MINPP1 MORC2 MSL3 MTHFR MTHFS MTOR MYH10 MYH6 NAA10 NAA15 NAA20 NACC1 NAE1 NAPB NARS1 NAXD NBEA NCAPD2 NCAPG2 NCDN NDE1 NEXMIF NFASC NONO NOVA2 NR4A2 NRCAM NRXN1 NSRP1 NSUN6 NTNG2 NTRK2 NUDT2 NUS1 ODC1 OGDH OGDHL OTUD5 OTUD6B OTUD7A OXR1 OXT PAGR1 PAK1 PARP6 PCDH12 PCDHGC4 PCLO PDE2A PDZD8 PGAP1 PGM2L1 PHF8 PI4K2A PI4KA PIDD1 PIGA PIGF PIGG PIGK PIGQ PIGU PIK3R4 PJA1 PLAA PLEKHG2 PLP1 PLXNA1 PNKP POGZ POLR2A POU3F3 POU4F1 PPFIBP1 PPIL1 PPM1D PPP1R21 PPP2CA PPP3CA PRKAR1B PRUNE1 PSMB1 PSMC1 PSMD12 PTCHD1 PTPN23 PTRH2 PTRHD1 PUM1 PURA PUS3 RAB11B RAC3 RALA RALGAPA1 RAP1GDS1 RBL2 RBMX RERE RFX3 RFX4 RFX7 RHOBTB2 RING1 RNF2 ROBO1 ROGDI RTN4R RUSC2 SARS1 SATB1 SCAF4 SCAMP5 SCN1A SEC31A SETD1A SETD1B SETD2 SHANK2 SHMT2 SHQ1 SIAH1 SIK1 SLC12A2 SLC1A4 SLC25A46 SLC38A3 SLC44A1 SLC4A10 SLC9A1 SLF2 SLITRK2 SMARCD1 SMG8 SMG9 SMPD4 SNAPC4 SNF8 SNIP1 SNX14 SON SOX11 SOX4 SOX5 SPEN SPOP SPTAN1 SPTBN4 SRCAP SRD5A3 SRP54 SRRM2 SRSF1 STAG2 SUPT16H SVBP SYN1 SYN2 SYNGAP1 SYT1 SZT2 TAF1 TAF13 TAF2 TAF4 TAF6 TAF8 TANC2 TAOK1 TBC1D23 TBC1D2B TBCD TBCK TBR1 TCEAL1 TCF20 TCF7L2 TCTN2 TFE3 THOC6 THUMPD1 TIAM1 TKT TLE1 TLK2 TMEM147 TMEM218 TMEM222 TMEM94 TMLHE TMX2 TNPO2 TNR TOGARAM1 TOP1 TOP2B TOP3B TRAPPC10 TRAPPC2L TRAPPC4 TRAPPC6B TRIM8 TRIO TRPM3 TRRAP TSEN15 TSHZ3 TTC5 TTI1 TUBB2A UBA5 UBAP2L UBE2A UBE3A UBE3C UBE4A UBR7 UFC1 UFM1 UGP2 UNC80 UPF2 USP7 USP9X VAMP2 VARS1 VPS41 VPS4A VPS50 VPS51 VPS53 WAC WARS1 WARS2 WASF1 WBP4 WDFY3 WDR11 WDR26 WDR45B WDR62 WDR81 WDR83OS WIPI2 YIF1B YWHAG YWHAZ YY1 ZBTB11 ZBTB7A ZC4H2 ZFX ZMIZ1 ZMYM3 ZMYND11 ZNF142 ZNF292 ZNF407 ZNF526 ZNF592 ZNF668 ZNF699 ZNHIT3 ZSCAN10 ZSWIM6

Column: 41598_2025_89334_MOESM7_ESM.xlsx-OMIM-brain_develop_or_disord-Approved_Symbol
Genes (308): ACHE ACOX1 ACSL4 AGRN AIM2 ALKBH8 ANAPC7 AP4B1 AP4E1 AP4S1 APAF1 APC2 APOL2 APOL4 APP ARF1 ARHGAP31 ASPM ASS1 ATAT1 ATP1A3 ATP6AP2 ATP6V0A1 ATRX BLTP1 BRPF1 BSPRY BUB1B C12orf57 CA8 CACNA1B CACNA1C CAMK4 CAPN1 CASP3 CASP9 CASR CDK5 CDK5RAP2 CFL1 CHD3 CHI3L1 CHL1 CHRNA3 CITED2 CLEC16A CLK2 CNNM2 COMT COP1 CPAP CRADD CSF1 CSF1R CSTF2 CTNNB1 CTNS DACH1 DAOA DBNL DCX DDC DEPDC5 DHCR7 DISC1 DLG3 DLG5 DMBX1 DNAAF4 DNAH5 DNAJC30 DNM1L DONSON DPYSL5 DRD3 DRD5 DRG1 DYRK1A DYRK2 DYRK3 EFCAB3 EFNB3 ELOVL4 ELP2 EN2 ENC1 ESAM ESR2 EXOC2 EXOC3L2 EXOC7 EXT1 FBP2 FEV FGF19 FGF8 FGFBP3 FGFR2 FILIP1 FMR1 FOXP1 FOXP2 FOXR1 GABARAP GABRA1 GABRA2 GART GATA4 GFAP GJB1 GMPPA GNB5 GPRIN2 GPX4 GRIN1 GRK6 GRM8 GRSF1 GSK3B GSX2 GTF2I H2AZ2 HCFC1 HCN1 HDAC1 HDAC2 HDC HEPACAM HIF1A HLF HTR2A HYDIN IGF1 INSR INTS1 INTS8 IRF6 KALRN KANK1 KANTR KAT8 KCNH2 KDM4B KDM5C KDM6A KIDINS220 KIF26A KIF4A KMT2D L3MBTL1 LARGE1 LHX6 LILRA3 LIMK1 LINS1 LMNB1 LMNB2 LNPK LRP12 MAGEL2 MAOA MAOB MAP1B MAP2 MAPK8 MAPK9 MARCKS MARCKSL1 MAST3 MCPH1 MECP2 MED23 MEF2C METTL5 MGAT2 MTHFR MTOR MYO16 NAA10 NAA15 NBPF1 NDN NEDD4L NFIB NFIX NHS NKX2-5 NNAT NPEPPS NR2E1 NRG1 OCLN OTX1 PACS1 PAFAH1B1 PAFAH1B3 PAGR1 PAK1 PAK2 PARP1 PDPK1 PFAS PGAP4 PHACTR1 PHGDH PI4KA PISD PITX3 PLAA PLPPR1 PLXND1 POLG PPIL1 PRIMA1 PRUNE1 PTDSS1 PTEN PURA QARS1 RAB3GAP1 RALGAPA1 RBFOX1 RELN REST RFX3 RFX7 RTN4R RTTN RUNX1 S1PR2 SATB2 SCN2B SEC31A SEMA3E SEMA6B SEPSECS SETD4 SETD5 SHH SIM2 SIN3A SIX3 SLC16A2 SLC1A2 SLC1A3 SLC1A4 SLC6A4 SLC9A6 SLF2 SLITRK1 SMARCA5 SMARCC1 SMC5 SMN1 SMS SNAP29 SON SOX11 SRGAP2 SRGAP2C STMN2 STRADA SUN1 SUN2 SURF1 SYBU SYN2 SYNE1 SYNE2 SYNJ1 SYT12 TANC2 TBC1D23 TBC1D24 TGIF1 THAP11 THRA THRB TMCC2 TMX2 TNK2 TOR1A TPH1 TREM2 TRMT1L TSC1 TSC2 TSEN15 TTI2 TUBA8 TUBB2B TUBB3 UBAP2L UFC1 UFM1 UGP2 UGT2B17 UHMK1 VWC2 WASL WDR47 WDR73 XPA YIF1B YTHDC1 YWHAE ZNF335 ZNF462

Column: 41598_2025_89334_MOESM7_ESM.xlsx-OMIM-immune_dysregulation-Approved_Symbol
Genes (70): ACP5 ADA2 CARD11 CBLB CEBPE COPA CTLA4 DDX41 DEF6 DOCK11 ELF4 ERBIN FCRL6 FOXP3 HCK HLA-B IKBKB IL2RA IL2RB IL2RG IL6ST IPO8 ITK JAK1 LAT LCP2 LRBA MSMO1 N4BP1 NFKB1 NFKBIA PDCD1 PGLYRP1 PHLPP1 PIK3CG PLA2G4A PLCG1 PLCG2 POMP PRF1 PRKCD PSMB8 PSMG2 PTEN RAG1 RAG2 RBCK1 RC3H1 RELA RNF31 SAMHD1 SASH3 SH2D1A SHARPIN SLC30A2 SOCS1 SPINK5 STAT1 STAT2 STAT3 STAT5B STAT6 SYK TET2 TLR8 TNFAIP3 TPP2 XIAP YARS1 ZNFX1

Column: 41598_2025_89334_MOESM7_ESM.xlsx-OMIM-endocrine-Approved_Symbol
Genes (483): ABCA5 ABCC11 ABCC6 ABCC8 ABCD1 ACAN ACE ACTG2 ACVR1B ADAT3 ADGRL2 ADISSP ADPGK AGPAT2 AGR2 AGT AGTR1 AIP AIRE AKT1 ALDH1A2 ALG6 AMPH ANOS1 ANTXR2 ANXA5 AP2S1 AP3B1 APC APOB AR ARFGAP3 ARFGEF2 ARHGAP30 ARX ATG7 ATM ATP6AP1 AVPR2 BARD1 BBS10 BCKDHA BMP15 BMP2 BMPR1B BRAF BRCA1 BRCA2 BRIP1 BRS3 CALCA CALCR CASP8 CASR CAVIN1 CCDC6 CCN3 CCND1 CDC73 CDH1 CDK12 CDKN1B CDKN1C CEL CFTR CGA CGB1 CGB2 CGB3 CGB5 CGB7 CGB8 CHGA CHGB CILK1 CISD2 CLDN16 CMKLR2 CNBP CNOT1 COL1A1 COL1A2 COL2A1 COX4I2 CPE CRH CRHR1 CRHR2 CSH1 CST3 CTLA4 CTNS CTRC CUEDC2 CUL7 CYP11B1 CYP19A1 CYP21A2 CYP27A1 CYP3A4 CYP3A7 DCAF17 DHX37 DLG3 DLK1 DMRT2 DMXL2 DNAJC21 DNAJC3 DNAJC4 DRD3 DYNC1H1 E2F1 E2F2 EHD1 EIF2AK3 ELANE ENSA ERBB2 ERBB4 ERFE ESCO2 ESR1 ESR2 F2 F5 FAM3B FANCA FCGR2A FFAR4 FGF19 FGF2 FGF21 FGF8 FGFBP3 FGFR1 FGFR3 FLNA FOXA1 FOXE1 FRS2 FURIN G6PC3 GAL GATA6 GCG GCGR GCM2 GFAP GFRA2 GGPS1 GH1 GHR GHRHR GHRL GHSR GLA GLI2 GLI3 GNAI2 GNAS GNRHR GPR12 GUCY2C HAMP HCRT HES1 HESX1 HFE HHAT HID1 HIP1 HIP1R HJV HMGA2 HMMR HNF1B HNRNPA3 HOXC10 HPGD HSD17B3 HSD17B7 HSD3B2 IAPP IFT88 IGF1 IGF1R IGF2 IKZF1 IL10 IL17RB IL22 INS INSL3 INSM1 INSR ITGA1 JAKMIP2 JAKMIP3 KAT6B KCNJ11 KCNMB3 KCNMB4 KDM1A KDM5C KISS1R KLB KLHL7 KMT2B KRAS KRIT1 KRT81 KRT83 KRT86 LATS1 LCN2 LCT LEP LEPR LHB LMNA LMTK3 LTBP3 MADD MAFA MAFB MAGEL2 MANF MAP4K2 MAPK13 MAX MBL2 MBOAT4 MC4R MCM4 MECP2 MEN1 METRNL MKKS MLXIPL MMP2 MNX1 MORC2 MRPS22 MSH3 MSTO1 MTDH MTFR1 MTNR1A MYH8 MYT1 NDNF NEU1 NEUROG3 NF1 NFKB2 NKX2-1 NLRP1 NLRP5 NMB NOL9 NOTCH1 NOTCH2 NPHP3 NPR2 NPR3 NPY NPY1R NQO2 NR1H3 NR1I2 NR2F2 NR3C1 NR3C2 NR4A1 NR5A1 ONECUT1 OSMR OTX2 OVOL1 PALLD PALM PAPSS2 PAX2 PAX4 PAX6 PAX8 PBX1 PCBD1 PCSK1 PCSK2 PCSK5 PDE4D PDLIM4 PDX1 PGM1 PHB1 PHF6 PHLDA3 PIGT PIK3CA PLCB3 PMM2 PNPLA6 POC1A POLG POLR1C POLR3A POLR3B POMC POU1F1 POU2F3 POU4F1 PPM1D PPP2R5B PPP3R1 PPY PRKAR1A PRMT7 PROK1 PROKR1 PROKR2 PROP1 PRRT2 PRSS1 PRSS2 PSG1 PTCH1 PTF1A PTHLH PTPRF PTRH2 PTTG1 PURA PVALB PYGM PYY RAD51 RAD54L RAP1B RAX RB1CC1 RBM28 RECQL4 REN RESP18 RET RFX6 RNF216 RNPC3 RNPEP ROBO1 ROR2 RPH3A RPH3AL RPS6KB1 RSPO1 RTN1 S1PR2 SATB1 SCG2 SCG3 SCG5 SCGN SCT SDHA SDHAF2 SDHB SDHC SDHD SERPINA6 SERPINB7 SERPINE1 SERPINI1 SETD2 SF1 SGPL1 SIX3 SLC12A2 SLC16A1 SLC16A2 SLC18A1 SLC23A1 SLC23A2 SLC26A2 SLC29A2 SLC29A3 SLC2A2 SLC3A2 SLC40A1 SLC67A1 SLIT1 SLIT2 SLIT3 SMAD3 SMAD4 SMARCAD1 SMPD1 SNAP25 SNIP1 SNX15 SON SOST SOX2 SOX9 SPINK1 SPOP SQSTM1 SRD5A3 SSTR1 SSTR5 ST18 STC1 STK11 STUB1 STX16 SV2A SYCP2 SYCP3 SYT3 SYT4 TAC4 TBC1D20 TBCE TBL1X TBX19 TBX2 TBX3 TDRD6 TGFB1 THNSL1 THNSL2 THOC1 THRA THRB TIMP3 TLR2 TM7SF2 TMEM127 TMEM67 TNF TNFSF14 TNXB TOR2A TP53 TPO TPTE TRHR TRIM37 TRMT5 TRPV1 TRRAP TSC2 TSHR TUB TWNK UCN3 USP7 USP8 UTP25 UTS2 VDR VEGFA VEGFB VGF VHL VPS13B WDR11 WDR4 WRN WWOX XRCC3 XRCC4 XYLT1 YARS1 ZFP57 ZFX ZFYVE1 ZG16 ZMPSTE24 ZNF800 ZNF808 ZNHIT2

Column: 41598_2025_89334_MOESM7_ESM.xlsx-Lam_M_et_al_2019-Table_S1_BackSPIN_2000_differentially_expressed_and_enriched_genes
Genes (237): ABCA1 ABCA8 ACOT2 ACTA2 ACTG2 ADAM12 ADAMTS14 AFAP1L2 AHNAK AHR AHRR ALDH1L2 ANGPT2 ANGPTL1 ANO1 ANO4 ANXA1 ANXA2 APCDD1 APLNR APOE ARHGAP29 ASPN ATP1A2 ATXN1 B3GNT9 BGN BNC2 BTNL9 CALCOCO1 CALD1 CAMKK1 CAV1 CAV2 CAVIN1 CCDC3 CCPG1 CDH11 CEBPD CMKLR1 COL12A1 COL1A1 COL1A2 COL24A1 COL3A1 COL4A1 COL5A1 COL5A3 COL6A3 COL9A2 CPED1 CTSK CTSO CXCL12 CYP1B1 DCN DDIT3 DOCK10 DOCK9 DSP ECM2 EDIL3 EDNRA EEA1 EMP1 ENTPD1 ETS1 F13A1 F2RL2 FAP FBN1 FDX2 FLRT2 FN1 FOXC1 FOXD1 FOXF2 FRMD6 FRZB FSTL1 GALC GASK1B GLT8D2 GPCPD1 GPNMB GREM1 GREM2 GSDMB GUCY1A1 GUCY1A2 HAS2 HEY2 HEYL HMCN1 HOPX IFI16 IGFBP3 IGFBP7 INHBA INS-IGF2 ISLR ITGA1 ITGA11 ITGAV ITIH5 ITM2A ITPR1 ITPRIPL2 KCNK6 KCTD12 KCTD21 KLF6 LAMA2 LAMA4 LAMB1 LAMC1 LAMC3 LAMP5 LAPTM4A LEF1 LGALS1 LGALS3 LHFPL2 LOX LOXL2 LPAR6 LRRC17 LTBP2 LUM LURAP1L MAFB MAN1A1 MFAP4 MGLL MGP MMP28 MMP9 MRC2 MXRA5 NDRG1 NIBAN2 NID2 NKD1 NMRK1 NNMT NOX4 NPR3 NUPR1 OGN OLFML2A OLFML3 P4HA2 PARP9 PCDHB10 PDGFRA PDGFRB PERP PLD1 PLD6 PLXDC1 PMEPA1 POLD4 POSTN POTEF POTEI PPEF1 PPIC PPP1R14A PPP1R3C PRICKLE1 PRRX1 PTPRB RARB RARG RASL12 RASSF1 RBMS3 RDH10 RFTN1 RORA RRAS RUNX1 S100A10 S100A11 S100A4 SBSPON SCRG1 SEC24D SEMA5A SERPINE1 SERPINH1 SGCD SGSH SH3PXD2A SHISA2 SLC16A3 SLC22A15 SLC35F5 SLC7A11 SMOC2 SNAI2 SNTB1 SRPX STARD13 STAT6 STC2 STOM STRA6 SULF1 SUSD4 SVIL SYT15 TAFA2 TAGLN TBX18 TFPI TGFB3 TGFBI THY1 TIMP1 TNC TNFAIP6 TNFRSF19 TNMD TNN TRAM2 TRAPPC3 TRIL TRPS1 TSHZ3 TWIST1 TXNIP UNC5B VAMP5 VCAN XAF1 ZCCHC24

Column: 41598_2025_89334_MOESM7_ESM.xlsx-Lam_M_et_al_2019-Unnamed_1
Genes (62): ABHD8 ACTC1 ADAMTS15 ADAMTSL1 ALCAM ASS1 C7orf57 CA12 CCDC125 CCDC175 CCL2 CD44 CHST7 CIMAP3 CLU COBL COL21A1 CPNE8 CXCL14 DKK2 DNAH12 DPF3 EFNA1 ENKUR EPS15 FAM181B FBLN5 FIBIN FSTL1 HEY1 KLF10 KRT18 LRRTM1 MAP3K19 ME1 MSX1 MT3 NAPRT OLFML2B PEA15 PI15 PLEKHG5 PMP22 PPIL6 RNF19A RSPO1 SCN4B SERINC5 SFRP4 SLC1A3 SLIT3 SPAG17 SPARCL1 SPOCK2 TAF1L TAGLN2 TGFB1 TMEM64 TRABD2B VCAM1 VEGFA ZBBX

Column: 41598_2025_89334_MOESM7_ESM.xlsx-Lam_M_et_al_2019-Unnamed_2
Genes (11): CNTN2 FGF13 GPRIN3 HES6 LRRC66 PDE2A RASD1 RGS4 SCG5 TMEM163 TPPP3
